Source: Rummagene, which extracts columns of genes from supplementary tables. Genes are given as human symbols even where the study used another organism, and not in the table's order.

Genes (6): AMBN, COL1A2, ENAM, COL1A1, AMELX, AMELY
Column: pr6c00163_si_003.xlsx-Modern_adults-Unnamed_2; pr6c00163_si_003.xlsx-Archeological-Unnamed_2

Genes (5): AMELX, ENAM, COL1A1, AMBN, AMELY
Column: pr6c00163_si_003.xlsx-Modern_juveniles-Unnamed_2

Paper: PMC13640426
